Gene lists read by software from the paper's tables and supplementary files (Rummagene). Names were converted to human gene symbols, whatever the organism studied; row order is not kept.

Genes (149): CARD8, B3GNT2, MGME1, AAMP, ADD1, C1R, BANP, ARRB1, ACOT13, ABLIM1, ATF3, PEX10, APOC2, CDC73, ABCD3, ALS2, APTX, ACAD9, AGAP1, ATF1, AARS1, ACP1, ALAD, ANTXR1, ATP5IF1, ADAMTS5, C1QBP, AGFG1, APBB3, CCDC6, BLCAP, ACTG1, ABAT, APPBP2, AFAP1L2, ACACA, COL1A2, MIA2, GAS7, ATP2B4, ADARB1, ACSS2, AFTPH, ASB2, CAPZB, ABHD5, ANAPC1, CTDSP1, SPDL1, ACP5, ADI1, AIF1L, ABR, ACVRL1, ANLN, BMPR1A, AHSA1, ABCF1, ANAPC10, GPAT4, ABHD10, APEH, BAZ1A, ACTN2, AKR7A2, ACVR1, ARHGAP9, AGTPBP1, AAGAB, ANAPC2, AHR, AP1G2, ABI2, AGT, ACIN1, ANKHD1, ABCB6, ALG2, AFF3, ABI3, ACOT8, APBB1IP, AMIGO2, ADCY2, BMP1, ACSL4, ALDOA, ACAT2, ADNP2, ARID5A, EIF1AD, ACSL3, ANXA1, ETV6, AAK1, ADIPOR1, CARM1, ANPEP, ADPGK, KSR1, GTF3C6, ACTB, AGR2, ABCE1, AEBP2, GRK3, BTG3, AMPD3, ACOX1, ACLY, ACSM3, CSTPP1, ABCC5, ACADSB, ADSS1, ARMC6, ANAPC11, ABCG1, ATF2, AGTRAP, ACTL6A, ACTN4, ARHGEF10L, ABCF3, ACAP3, ADRM1, CD55, AKR1C3, ARHGEF1, BZW1, ATG4B, AKAP1, ADAMTS1, ACTR5, ACAD8, ADAM19, ARRDC1, KYAT1, ASB6, CREB3, AARS2, A2M, ACE, ARTN, ALOX5AP, ATPAF2, ABCC3, AHCY, ABCA2
Column: srep17386-s2.xls-S3-Unnamed_2
Caption: Supplementary Tables

Genes (154): ADNP2, BCS1L, C1S, ARTN, ARRDC3, ALDOC, ARFIP2, ARF3, BHLHE40, ATP2A2, BCAT2, CBY1, ATL1, BMP4, ACD, MAP2K1, ANK3, ANGPT2, ADORA1, ALDH3A1, AIP, ABTB2, ASPH, DDX23, AKAP12, CD58, ACAN, ALDH16A1, CCNL1, HMGA2, ANKRD22, C19orf25, AGPAT1, CES3, BMPR2, ATXN1, ARFGAP3, CASP7, PEX16, ADCY7, AURKAIP1, FIP1L1, ARL6IP1, ASAH1, CDC25C, COX7B, ACTC1, DHRS2, COL3A1, ACVR1C, AQP3, ACADVL, CHCHD6, ATP5MF, DDX1, CCDC137, C9orf78, AFG3L2, CBL, ARG2, ASF1B, ANXA6, ARL4D, AKIRIN2, ACVR2B, CDIN1, ARRB2, CCT2, AHCYL1, AKT2, AREG, DNAJA1, ADAM9, ARL4A, BAZ1B, AGR3, ARHGAP1, APOL2, ARNT, DIO2, AGFG2, ELP2, ARHGAP19, CBLN3, CCNB1IP1, CXCL5, BCKDHA, ADAMTSL4, CSTF3, AFF1, AHCYL2, ANXA2, ABL1, ADRA2A, ARMC6, AGR2, AKAP11, ANAPC5, BANK1, ANKRD13B, BAMBI, APOB, ADM, ANP32E, KATNB1, AKAP13, ARGLU1, ATP2B1, ADIPOQ, CDK5RAP1, AATF, CAPG, AGPS, AGGF1, MTRES1, ALG10B, CXCR3, AKTIP, C1QBP, ATG9A, DCK, UQCC3, AURKB, DDX17, ATF4, CA8, AP1S2, ASB6, CDK7, CFL1, AHCTF1, ANAPC7, CREB3L1, BIRC2, ALDH2, ATP6V1E1, AMOTL2, APOC1, CPSF4, BPNT1, ALCAM, ACTR2, AKR1B10, ACTR8, APLP2, CD2BP2, DUSP1, ALAS1, ASB13, CHD3, BASP1, AKAP8, ACTR3, AP4B1
Column: srep17386-s2.xls-S3-Unnamed_3
Caption: Supplementary Tables

Genes (157): ELP4, WASHC3, BPGM, CADM1, DUSP2, DHX40, AIFM1, APOC3, ARL14, ADPRS, CDR2, CPNE7, ARPC5L, CXCL16, ARHGAP5, CPVL, BATF, COG7, PHAF1, C5AR1, ASXL1, CANT1, DIAPH3, C4BPB, AVEN, CEP290, C14orf119, ASH2L, ARID3A, ATXN1L, CCND1, ALDH1A1, CD2, HDHD5, CD70, CMSS1, CCT4, KCTD12, BIN2, CFAP68, ANXA3, AHNAK, F2RL1, AP4E1, CENPU, CPA4, CCND2, BAIAP2L1, ARL5A, AXL, EIF1B, CTR9, ARHGAP27, CCNC, CFDP1, AP1G1, VPS25, ATF6B, B2M, ARF4, C4BPA, CNN2, CCDC12, C10orf88, APPL2, AGRN, DDX50, COL4A1, ATN1, ARFGAP3, CHMP1A, DHX34, ABL2, FUBP1, ALDH16A1, ADAM10, ANP32A, DAAM2, ARAP1, DCUN1D4, AP4S1, CCNO, AKT1S1, C18orf32, CD320, CELF1, CD7, CLEC11A, ANKS1A, IMMT, PEX3, ABT1, ATP6V1F, ALDH3A2, CCDC86, HSPBAP1, CAP2, EFTUD2, BMP4, ERI1, AGGF1, CSF1, PAF1, ETS2, CHERP, GRK2, ALG9, CAMK2N1, ADSS2, BMP6, ADCY2, CDC42EP2, ACTR1A, ATP7B, ARFRP1, CDK5, ELL, AMD1, MAP2K2, CAD, ADIPOR2, AVPI1, ARHGAP15, ARL6IP5, CES1, BCAS1, BRF2, ATP6V0E1, BLOC1S1, FOXA1, AIFM2, ATF6, CHFR, CCDC127, CDKN1C, ASS1, BCAT1, GET3, DRAP1, HADHB, ANKRD27, ADRA2A, ADRB2, CLU, ANKFY1, AQR, AK2, ESS2, CHPF, BCL10, ARL6IP6, AP2A1, G3BP1, CD34, BRI3BP, PLK1, BLNK
Column: srep17386-s2.xls-S3-Unnamed_4
Caption: Supplementary Tables

Genes (155): ASPA, CISH, BLVRB, COL4A2, ARFRP1, CAND1, CD53, CHMP4A, ADAM15, CCT5, ARID5B, DYNC2LI1, DNAJC30, GBF1, DUSP22, DIO2, APEH, WDCP, C8B, CA12, CLDN1, ATAD2, COL6A1, COL12A1, BMAL1, BAG5, AIMP2, DNAJC8, DOK1, CHAF1A, CAMKK2, FOXJ3, OGT, CAMSAP1, SUPT20H, EIF2B1, APC, CXCL2, ANAPC13, BCL3, ITGAX, CCL5, CA2, ARPC1A, CCND3, MAPK9, ARID1A, ARAF, GATM, FTSJ3, BMS1, EMID1, AOC3, FKBP1A, COMMD8, GRK2, CFAP68, CS, IL1RN, CLDN11, GNPNAT1, ERLIN2, CAV1, GSTA4, BLCAP, CNTROB, BAZ2A, F3, DBNL, ACTR1B, CD38, AKR1C1, MRPL44, CWC27, CEBPG, ZNHIT3, ARHGDIB, CCL20, CBX4, BRAP, CHCHD6, ALCAM, ENTPD5, COX11, RAB5IF, DEXI, CHL1, C1QTNF1, ARHGDIA, EGR1, C11orf68, KDM3A, BAK1, ADAR, INTS1, CALU, CCNK, CCL4, EEF1G, STAT1, CCT3, CFB, EXOC6, ARL3, ATRN, VSIR, CXXC1, CCT8, SLC12A9, CYBC1, ATP6V0C, CD93, ATXN7, CSNK2A1, QRSL1, BLZF1, FHL2, BZW2, CBY1, ASPM, CNP, ANKZF1, BRD2, CDK3, ARHGAP4, ANKRD12, BEND7, FZR1, EXOSC9, DHPS, ATG16L2, CLDN5, EHD2, APPL1, ALS2, AKR1A1, CCR7, ARPP19, AKAP8L, BIRC2, AZIN1, NR2C1, GRSF1, C19orf25, CSE1L, SMIM14, COA6, BTBD1, TBL3, MGST2, AP2A1, ATF7, PMP22, CLTB, APBB2
Column: srep17386-s2.xls-S3-Unnamed_5
Caption: Supplementary Tables

Genes (155): MAD2L1, GADD45G, KCTD3, FDFT1, CDC42BPA, ARHGDIB, DOHH, ATP5ME, GJB1, HMGCR, CNRIP1, FCMR, CD69, EXOSC6, LYZ, CAPN7, GATM, CRADD, HOXA10, MAP2K7, CD19, BCAS2, GINS3, CYTH2, RSL24D1, DTX3L, AOC3, ARRDC1, DXO, COPZ1, LRCH3, DCPH1, GTF3C3, ELL, DUSP4, DGAT1, APH1A, CALML3, IFT38, DDIT3, ATG2A, CDC14B, BAHCC1, EIF2B3, CCDC149, ARIH1, CCR1, ARRDC3, SLC35F6, AP3B1, CD2, HEXB, ARL2, CSNK1A1, ASCC2, TMEM263, BAG3, CD36, HMOX1, COMMD9, C5orf22, CEP350, CTSB, COX7A2, ANKRD13A, FAHD1, ATL3, CD4, BCAR1, MAP3K3, CCT7, CMKLR1, DDX18, AZGP1, NDUFB9, EEF2, CYBC1, FOS, CTTNBP2NL, BKGD, C1GALT1, CCL2, KDM4B, CPAP, CDC20, AKR1C2, CAMTA1, CALD1, KATNBL1, AP2S1, CCL28, REX1BD, ADNP, H1-2, BTF3, EPS8, CDKN1A, PIGC, CRABP2, ATP6V1C1, MRPL27, UQCC3, HES1, COL5A1, GBP3, FIZ1, FEM1B, FOXA2, ESYT1, MLEC, RAF1, CBX3, FASTKD1, BHLHE41, LIPG, DARS2, CCL13, CCDC47, GAA, GLA, CAPNS1, VARS1, DAP3, BUB3, COL6A3, BUB1B, AGR3, ARID4A, FIS1, CD164, CLPP, ARID1B, EBF1, AP2A2, ANKRD11, RAB18, BRD9, BAX, AHI1, INTS10, B4GALT1, DIAPH1, STAT3, ERG28, BIRC3, CDT1, MACROH2A2, APRT, EIF5A2, CHCHD3, GTF2B, ARL14, AFF4, CLP1, TCAF1
Column: srep17386-s2.xls-S3-Unnamed_6
Caption: Supplementary Tables

Genes (150): COPE, MIF, ELAVL1, ENKD1, AP2B1, GP1BA, GSK3A, FLAD1, CCK, GMPPA, DAXX, CASP4, HERC6, BBC3, HOXA13, APBA3, CDO1, ANP32A, AGO1, BCL2L12, IGF2R, ARID4B, CNGA1, FGFR3, ARHGEF7, BIRC5, COL13A1, CBFA2T2, COCH, CDC26, SDC1, APOA4, BCL2, FAM50B, CDK13, CALM2, COPS2, CDH2, MYB, CYB5A, PRMT2IP, FBXO28, LUC7L, CARD10, AEBP2, EEF2K, CCNT1, CEP135, EIF2B4, CENPQ, ATP6V1B2, DMPK, DDX42, LNX2, ORAI1, ARF6, COL5A3, PPOX, INTS4, CNOT11, IGF2BP3, MAPK14, CHD2, BMAL2, KIDINS220, CD53, MIF4GD, DYNLL2, CDCA5, GINS2, ATP6V1H, INO80, CDC5L, DHX16, DDR1, FOSB, DNASE2, CUEDC1, MED1, EFHC1, POLR1G, POMP, G2E3, DCAF6, FLRT2, DZIP3, CD22, FHOD1, ARHGEF2, CD48, ARHGAP32, BSCL2, ATP5PB, DSG3, DNMBP, HACL1, HOXC10, AP3M1, CD86, ZNF467, CCNG2, IPO4, CCNT2, CA9, STK25, ATG2B, HOOK2, FMNL1, CAND2, GGT1, ELOVL1, DCXR, MYO9B, HYI, CAMLG, CDKN1B, CDK5RAP3, ITGB1BP1, NDUFS7, HOXB7, CMSS1, CAP1, CELF2, BTK, CEP250, CA11, APOL2, COL16A1, CST3, DOK5, CARS1, CD46, COX7C, TRMO, DDX6, ASL, INTS3, H2BC12, CD44, NDUFA11, FBH1, BANF1, CYTIP, ARL8B, CEBPB, SLF2, HRAS, AXIN2, FKBP2, GATD3
Column: srep17386-s2.xls-S3-Unnamed_7
Caption: Supplementary Tables

Genes (147): DNAJC2, ATXN3, PLEKHA6, ATE1, ODAM, COL6A1, CCDC59, FECH, CCNI, COPS4, BCL2A1, CAV1, ERCC1, ARHGAP1, RETREG2, CBFA2T3, CDH11, CDKN2A, PTPN7, COL9A2, AP2S1, HOXB7, AURKA, IGFBP1, TRAPPC14, JUNB, CDK11A, COX6C, DDX27, EIF5B, ARSL, CARHSP1, HARS2, ATP5PO, APP, CADPS, DEDD, CTSE, CDC42SE1, IRF8, FANCF, HIPK3, GNE, LYPLA2, IL6ST, ATG3, RAB40C, STRIP1, EHF, DDX6, MAP4, HCN3, CTNNBL1, KLF7, INPP1, HDLBP, GPC6, APEX1, BRMS1, MTHFD2, CD5, ARFGEF2, CCNB1, DCAF6, CLPTM1L, ARPC5, CIZ1, PSMA1, EIF5A2, DIAPH2, ASB7, HIRA, CLNS1A, COMMD2, PPM1B, ARK2N, CDK4, CEP164, CTSF, COL18A1, COG1, FDPS, COX5A, CEP162, BDKRB1, CHGA, FBXO31, PTRH2, AGO2, COG3, CD48, PRPF8, THOP1, BAIAP2, CIDEB, MYO1E, ERG, CDK1, BBLN, GPX2, MED10, WWOX, CDCA4, COL7A1, CAPNS1, ARMC6, ZCCHC8, INTS5, INO80B, ICAM3, NDE1, ARPC4, CANX, BCL6, CORO1C, MPHOSPH8, EFEMP1, EPHB4, EPRS1, HECTD1, GTPBP4, IFI27, EIF2A, BRIP1, HBS1L, LPIN1, LAPTM4A, CD79A, COX6A1, ARHGEF39, IDH3B, LACTB, ALS2CL, ZNF273, RER1, BLOC1S3, CRAMP1, DPP8, CD63, ENTPD6, CAD, CXCR4, CDK6, CD99, DDR2, CDCA7L, IPO13
Column: srep17386-s2.xls-S3-Unnamed_8
Caption: Supplementary Tables

Genes (143): CLDN5, CSRP1, PI4KA, GCDH, C1orf52, CDK5RAP2, NRSN2, NMNAT1, HRH3, COL1A1, BCR, ASAP2, NR1D2, CTSH, BCL9L, CDC6, MYG1, LTBR, KRAS, PLTP, DEFB1, ATG4B, COASY, ETFB, ANG, EPB41, F2RL1, RAVER1, KLF6, PSMA6, B9D1, CLEC11A, RNF7, CEP290, GNAI1, PSMC4, MTR, MED11, ETS1, CCDC136, COL6A2, GSDME, FAM76B, ITGB5, FAM234A, CILK1, ESCO1, EMILIN1, H2AZ2, H1-0, SCAMP5, ITSN1, CADPS, BCL2L1, DCN, SAP30L, CDC42EP2, APOBEC3B, CIRBP, LRPPRC, CSF3R, CHD9, ARID1B, RBM7, MPND, FARP2, CCDC88A, E2F4, FAP, EPC1, DDX20, INTS8, ASPSCR1, MED29, CHRNG, BRAP, MCUB, CD79B, KRI1, CIAO1, FBXO46, ATP6V1G1, CDKN1B, CD53, ERCC5, CSPP1, HOXB4, DDX54, CPS1, DARS1, EML4, DGKZ, KRT6B, BBS4, DENND3, CASP1, IL1B, CPSF1, CEACAM1, CEP57, FAM193B, BRD8, NDUFB6, DNMT3A, THAP10, FOSL2, FAM120B, DUOX2, DUSP23, DCP1A, CHRAC1, ATP6V1D, BIRC6, BATF, BRMS1L, MCRS1, IL6R, COPS6, KMT2C, SRRT, BUB1, CBS, CLIC4, GADD45A, MRPL58, STIM1, ARPC3, COPB2, HSP90AB1, GOSR1, HOOK2, ERP44, EIF3E, CSDE1, FANCL, IFI6, NMI, DOCK9, JUND, CYTH4, CDC20, CDCA2, ARHGAP24
Column: srep17386-s2.xls-S3-Unnamed_9
Caption: Supplementary Tables

Genes (143): CD69, CHI3L1, FXYD3, MAST3, PDE12, ATIC, RTF2, CD74, CENPB, MUS81, CWC25, BPTF, EGLN2, LGALS3BP, CDH3, ATP6AP1, SOCS2, GUK1, RPS6KA4, COPS7A, TM4SF1, MME, JUN, CLN3, FBXO32, BATF2, CXCR4, TIA1, EXOC6B, ZNF384, NIBAN2, BPGM, HDGF, CEACAM6, FAT4, FGFR2, FABP1, MYPOP, CDC42, MED17, DKK3, BUB1B, ITGB7, CSPP1, DUSP6, KNTC1, F2R, CUL2, PRORP, GPR108, DDRGK1, FASTKD1, DST, DCAF13, CUTA, RSRP1, FAM234A, CCS, CEP55, MON1A, EIF4B, NR4A1, CA4, SINHCAF, RBM25, CLTC, FBXO4, FLNB, BCL2L11, GOT1, CCNK, CRY2, SUPT5H, DLST, FAT1, BSDC1, PDIK1L, CP, NRBF2, LIG3, BCAR3, CLK3, ATG5, ARHGDIA, FLCN, CASP10, FAM135A, HSPA5, CTU2, PRKCSH, CD40, PCDH7, DENND3, HP1BP3, DOK3, GALNT2, CHCHD2, FGA, COLEC12, ST14, ZYX, ANP32B, DCTN5, CDKN2C, FZD2, MLF2, CCM2, NMT1, MDH2, CC2D1A, DPH3, SACK1H, CRYAB, IFITM1, PSMC5, FGD6, ATP6V0A2, OSBPL9, CDCA3, KCNK1, BCR, NAA20, CCNDBP1, CLIC4, RNF43, E2F3, CNOT6, ATXN2L, NCS1, PACSIN2, E2F4, MIDEAS, RAN, IFIT1, LPP, ATM, IPO5, FRMD6, FNBP4, PKNOX1, PSMA7, DVL1, IPCEF1
Column: srep17386-s2.xls-S3-Unnamed_10
Caption: Supplementary Tables

Genes (143): C1RL, GADD45A, PSMB1, DYNC1LI1, TRIB1, NOP56, GNAI2, MON1B, CSNK1D, GMEB2, DYNLT2B, GPATCH4, PISD, MAP2K3, MRPS30, CDC42SE1, CXXC5, CD8A, GNAZ, GALNT1, CNNM3, MPZL1, OSGEP, DBI, SEPTIN7, HHEX, IDH2, BCL6B, DHDDS, BDP1, IREB2, BCL2L13, EAF1, ATG7, LAPTM5, LMO2, PWP1, AP1B1, FRG1, CYB5B, GNG12, LLGL2, CHCHD4, GATA2, FN1, CCHCR1, CABLES2, UQCR10, PELI1, ZNF302, DAPP1, ARHGEF18, FBXW2, BIN1, NCR2, TIMM10, CNOT7, CCN2, DNAJB5, BTRC, PCM1, COX5A, BPNT1, DUSP10, HSPA6, DPYSL3, ACKR3, IFITM2, NOP10, CNN1, SUPT7L, LDLR, GATA6, CTSA, BCL2L2, CSPP1, FGFBP1, CDH1, RNPS1, DEGS1, CTH, CSF3R, SOCS3, CD2BP2, FCHO2, PNO1, CHORDC1, DDX10, FERMT1, HELQ, CHKA, GIPC1, HCFC1R1, CBX5, DIS3L, MACROH2A1, PFDN6, SLC27A2, CDK2AP2, KRT17, POFUT2, PIH1D1, DNAJC11, LONP2, IPO7, CFL2, IFT57, DUSP5, CSK, REV1, FGG, CAMK2D, BEND3, ZFTRAF1, HECTD3, CDKN3, GIT1, NIP7, MED19, IQGAP1, RPS6KC1, BRMS1, FNIP1, RBM33, COMMD4, CASP2, NAV2, ATMIN, EID2, DCLK1, LETM1, PSMD11, LXN, ATP6V0D1, CTSF, PSME3IP1, DPYSL2, C2, EPN3, SIRAL1, POP4, DOCK9, EFHD1
Column: srep17386-s2.xls-S3-Unnamed_11
Caption: Supplementary Tables

Genes (139): CYLD, GRN, RIOK1, POLR2A, NAB1, ACKR3, DFFB, KDM5B, HES6, CREB1, GPX4, UGP2, GLO1, DNAJC21, LAT2, LAS1L, HELQ, COL8A2, CALU, DDX49, GPBP1, DCAF7, ITGA6, DHFR, GFM1, HOXA7, HSPA9, CALCOCO1, TFEB, FBXW5, POLD4, PSMB2, DBT, GCNT1, EMILIN1, HLA-B, MAPKAPK2, PEDS1, DNAJB4, CRBN, CTSC, DERL3, MED20, DR1, LRRC47, BECN1, POLR2E, HIVEP1, SOCS4, EDC4, MID1IP1, PSMD13, ZNF92, CEACAM5, PCDH17, CCDC186, KCNAB2, FYB1, PPCDC, PPP1R15A, BTF3, LOXL4, GRPR, PNPT1, DOT1L, GADD45B, IFITM3, AP1S1, RMP64, INO80C, TIMM22, ARHGEF2, SART1, GYPC, SKAP2, CPNE7, DMTF1, CENPA, ISG15, ERBB2, ADA2, CHGB, COIL, CASP6, DOK3, DNAJA3, ECSIT, TRAPPC6A, GJB3, CNOT8, CYP1B1, PCGF2, LIMA1, FBLN1, CDC27, NOP10, IRF3, PARVB, GMCL1, DGKA, TENT5C, DEF6, BANF1, ATR, GATA2, EHD1, CHD4, PASK, DDOST, TBX3, PLSCR4, C1orf174, RBM28, GUCY2C, NFX1, SIRT2, MCRIP2, PRPF38A, CBLB, HM13, ATP5F1B, FHIT, GABPB1, CHMP4B, ZNF142, PDE5A, BIRC3, EXOC8, BEST1, IL33, BTBD10, CIITA, HBB, HLTF, CALB2, EIF2B5, LRG1, DYNLT3, POP7
Column: srep17386-s2.xls-S3-Unnamed_12
Caption: Supplementary Tables

Genes (135): HEBP2, DDX46, FHL1, CNRIP1, BOLA1, FNTB, HERC1, EIF4A1, GOSR2, RRP15, ITPR3, MED13L, RBM28, POLR2H, HSD11B1, NAB2, GADD45G, KNL1, MMAB, COTL1, DIAPH2, CTNNA1, IRF5, GYS1, KIF22, SF3A2, NOP58, CAB39L, CASP8, CSTF2T, CNIH4, CIAPIN1, B3GAT3, HNRNPA2B1, FOSL1, PSMD3, ING3, CENPF, POLR2L, SOCS5, CLIC2, RRP1, KBTBD6, CAMTA2, IARS1, FAF1, IFNAR1, COMT, IPO9, YKT6, DNAJC2, BID, DAB2, RPRD2, MAP3K5, HMGA1, RUVBL1, MED22, BTG1, CEP170, EBNA1BP2, CHMP7, FA2H, SF3B6, NAT1, PIKFYVE, AP2M1, CUL4A, LEPR, PSMB3, AGO4, EMP3, PPFIBP2, CIAO2A, EIF4E2, EEF1B2, DCP1B, PES1, HAPLN1, HNF4A, IRF4, TMEM263, CCN1, PRPF40A, PRKACA, ERAL1, CITED2, TRIM41, EPN1, HEY1, EAF2, NAP1L4, PXMP4, BCCIP, EHMT1, PYGL, GOLM1, NUP107, CRIP2, IRF2BP1, DENND4A, SNAPC3, ISYNA1, TMEM161A, CFDP1, EI24, GATC, GAPVD1, KCTD13, EIF2AK2, KIF1B, TIMM9, NUP133, DSC2, TRIM38, LDB1, LAMA4, CD59, INHBA, MTHFR, VPS36, BST2, DCLRE1C, UBALD1, CACYBP, TET2, GLIPR2, GFM2, EREG, EIF2B2, CIB2, BCL7C, DDX20, SPSB2, CDC14A
Column: srep17386-s2.xls-S3-Unnamed_13
Caption: Supplementary Tables

Genes (134): DDAH2, DMWD, MAP3K7, CARD6, DPM1, RUVBL2, KCNE4, HNRNPK, TCEAL1, PSMD4, NFATC2IP, EPB41L2, CSNK1D, ENDOG, RALA, HCLS1, GNG11, ERI3, IRF7, INPP1, FBXL19, PFKFB3, PRUNE1, SLBP, LSP1, SRP9, SNRPE, CHMP2A, BSG, ELMO1, HSCB, PPP1R14B, RALGDS, LMNA, MRPL1, BTG2, POLR2I, INHBB, HNF1A, USP1, CHD8, NUP205, MT1G, FOXRED2, CHIC2, THOP1, EDN1, DDX27, USF3, STAT6, EIF3A, PIGG, HSP90B1, EEF1D, DDA1, THOC6, GTPBP3, DCAF11, H2AC14, HSPG2, KCNN4, FBXL6, GADD45GIP1, HOXA5, LAMB1, CREB3L2, KLF11, ARIH1, SCG2, RAB11B, NGRN, CASP9, RTCB, SF3B2, LETMD1, CHMP1B, UVRAG, DNMT1, PSMB4, ZSWIM7, PDE2A, NUFIP2, CTNNB1, EPHX2, CCNE2, HCST, EPS15, DCP2, CLCF1, EXT1, EXOSC3, CORO1A, GNG7, HAGH, DFFA, GLA, EVI5, BMF, CAPZA1, NFE2L2, BLM, TRPM7, FBXO45, FCGR2A, PORCN, CDK12, DDX11, KDM4C, FASTKD2, KLK7, TTC8, MPDU1, SF3A3, ERF, COPS6, CRYAB, CCDC174, EIF5A, KRI1, MGLL, CIT, MED23, GPN1, DAB2, WHR1, GTF3C4, RPP30, GTF2A1, F2R, RMC1, ING4, SNAP29, HADHA, NUP133
Column: srep17386-s2.xls-S3-Unnamed_14
Caption: Supplementary Tables

Genes (130): CLASP2, DIDO1, SF3B3, MRPL4, AVPI1, ENO1, ENY2, CADPS2, PARP9, EDC3, IFI16, QKI, ANOS1, GALNS, YTHDC2, HSPA9, VPS72, OSBPL10, KPNB1, MRPL10, COMMD7, ODC1, MAP3K8, NUP153, CASP1, SON, EXOSC5, F11R, VPS26A, NFIB, ESPN, CNST, ITPR3, CTTN, CSRP2, HSPA2, PSMD6, HDAC9, HSPA13, LBP, JAM3, DIAPH1, PREP, KLHDC2, HADHB, DNTTIP1, TMEM259, DCTN4, SPATC1L, CHPF, MGST3, ZNF292, SH3GL1, DYRK1A, VPS11, FADS1, CDC45, ELK3, ITGB4, HAMP, CTCF, DPM3, SECISBP2, KLF5, GREM1, CELSR3, EIF3D, MYO10, HNRNPR, ITGA2, FICD, ISG15, BNIP3L, LHPP, DUSP12, EXPH5, PSMD4, GNB2, DCAF16, FGR, MED25, GGA3, DVL2, CKAP5, PIP4K2B, PPP1R3C, CRELD2, LATS2, EPS15L1, RANBP3, SLC1A5, ZFAND3, POLR2J, CFLAR, NR2F2, HIF3A, JPH1, TECPR1, GRSF1, SCP2, FAM32A, ELMO2, HYI, POLR1C, FXN, GOLGA5, LMNB1, PPME1, CBLL1, DHCR7, TBC1D17, FGFR1OP2, BRCA1, CCDC50, LSM11, KLHDC9, MIX23, LRRC32, COX17, ELOC, IRAK1BP1, PSMB5, ERBB3, CSTA, LCN2, EEF1G, SLC2A1, HTRA1, NAT10, KLHDC10
Column: srep17386-s2.xls-S3-Unnamed_15
Caption: Supplementary Tables

Genes (126): RUFY3, SLC25A6, SIGLEC6, DYNC1H1, MED27, GPT, POLR2L, P3H1, LDHA, RECQL, YBX3, EIF3F, DPM1, CALR, KCNN4, DCAF17, MRPL11, ESRRA, HNRNPU, PSMB6, NPC1, IMP4, IL21R, FSCN1, CLCN7, PSMD8, IGFBP3, PI4K2A, H2AZ1, PPM1B, PROX1, ELOB, JCHAIN, SNRPA1, TMEM14C, PCNT, EML3, EED, MEIS2, HMGXB4, HIP1, GNG11, H2AC25, PDCD2, GNA15, SSBP2, PEPD, CDC37, CXXC5, NARF, MCUB, EPS8L2, BCLAF1, CISD1, LLPH, LSM2, ETV4, SORL1, LAMA5, CCDC117, LIMA1, MAOA, GGA2, ZC3H4, MLX, CAMTA2, FKBP14, INVS, SF3B5, CTSC, NEK7, WWC2, DECR1, ENPP3, GPD1, DDIT3, KBTBD6, CGGBP1, LIMK2, MAP7D1, CPNE1, MRPL3, LEF1, KLK6, VPS16, CUL5, COIL, GATA3, EIF1, HOXB5, GNL3, CEP63, MCAM, BRCA2, DAAM2, FOXP2, IL2RG, EYA2, KCTD20, LEPR, ZNF239, NCKAP1, CKS1B, CNDP2, NUP160, CDCA8, CRADD, SEC23IP, ERRFI1, FABP3, MTIF2, COP1, MSLN, KPTN, HERPUD1, MAVS, GNPAT, EIF4EBP1, DLGAP4, PPP1R15B, RBCK1, CAT, TTPAL, RGS5, FANCC, SUPT16H
Column: srep17386-s2.xls-S3-Unnamed_16
Caption: Supplementary Tables

Genes (125): STAT5B, ITGA11, CDK10, MRPL57, BLZF1, FAM107B, LSM3, LRP11, GM2A, SF3B4, UBA3, FKBP5, VPS18, EPC1, CWC22, NSUN2, MX1, PPM1D, PLIN2, LOX, MAF1, DENR, CD200R1, LONP1, SLC25A3, CRK, IL7, DIP2B, CPSF7, LAS1L, TANC2, RAMAC, DNAJC7, BLOC1S4, KIF1B, DDA1, EML2, PGGT1B, NCALD, HELZ, MTMR4, KDM3B, PRP4K, PSMD9, MRPL15, CAPN2, PRCC, MFSD1, GNG4, HSPB8, SCNN1A, NFYB, GNL2, UBAP2L, MEF2D, EIF3E, RFWD3, SCAP, DHCR24, MFN2, MMP19, MCUB, SPHK1, FAM161A, GLB1, GPN3, HNRNPLL, KRT18, FLOT2, CYTIP, SMARCA4, MINDY1, MRAS, SNRPB, QRICH1, FAM53C, NQO2, RALA, L1CAM, LRP10, CRLS1, CCDC88B, LILRB1, EHMT1, GOLGA1, CISD2, H2BC21, MRPL47, CRTAP, CHD7, NOL10, DDX1, PIKFYVE, PSMB7, CHRNB2, GMDS, FUS, GPC3, MED28, HNF1B, HOXA3, DES, TRAPPC2L, EIF3G, IL16, MGST3, HOXB6, STX17, GFRA1, NUP54, NBL1, TUBB3, GART, ZNF689, MECOM, MLPH, DAB2, CDT1, UBAP2, KBTBD7, BRIP1, SLC4A1AP, MEOX1, SRP19, IQCE
Column: srep17386-s2.xls-S3-Unnamed_17
Caption: Supplementary Tables

Genes (122): GEMIN7, HMGN2, CUEDC2, KDM4A, VPS41, TACC1, PPARD, ESYT2, DNAJC9, LOXL2, FEM1A, NR2C2, GNAS, KRT19, YY1AP1, RIPOR2, IL1R1, MAFB, CD274, INSIG1, ECH1, NFKB2, DOCK5, CSTF1, ROCK2, NUP42, EIF3K, FBXO33, MYOZ3, STX3, GDI2, KEAP1, INPP5D, ECT2, RPL7L1, REXO2, HPS5, TM9SF4, ITGA5, CKS2, YRDC, CUEDC1, HIBCH, GTPBP1, POLR3D, NFKBIZ, EXD3, NAGPA, OTULIN, SNRNP200, CCNO, DDOST, CHTF18, TCN2, DDB2, GNA13, CRKL, PHF14, EHMT2, CDC16, ELOF1, R3HDM1, MRC2, MINK1, MDH1, SVIP, PRMT1, CNPY4, MKS1, EIF4A2, SMPDL3A, NES, LSM2, GLYR1, SERPINB2, LZIC, DNAJB1, IL7R, GPKOW, TUFM, HOXD1, PRR14, IARS1, IQGAP2, LSM4, CYP51A1, PHC3, PFN1, WBP4, GTF2H2, IQGAP3, PIK3R5, SNRPB2, MMAA, DCAF7, IPO8, CENPE, NAA50, NUP62, TOP2B, GPRC5C, MMRN1, RNF10, KIF2A, GTF3C5, NFIC, CDC7, MRPL16, PDCL, RBM6, CHMP6, GUCY1A1, NELFE, DOCK10, MYO1A, MED29, PTPN2, CLIP2, STOML2, WASL, PTPN13, TSLIG1
Column: srep17386-s2.xls-S3-Unnamed_18
Caption: Supplementary Tables

Genes (117): CHMP1B, PDCD6IP, PPP2R5D, MRPL12, RAB33B, NXF1, NDRG1, EPM2AIP1, PCOLCE, HPS6, MED4, TRIM59, NID1, DBF4, ETV3, HSBP1, STX4, C2CD2L, GTF3C2, LAMA3, ESCO2, EIF4A3, IL6, COX4I1, FMNL2, PIM1, NF1, S100A11, RMDN3, SLC40A1, TRIM2, CNOT3, HGS, RRAGD, NINJ1, NOSTRIN, CIP2A, TRMT61B, FASTKD4, SLC39A1, LSM5, NECAP1, CXADR, TFDP1, KLHL22, TM9SF1, MRPL17, MAP3K11, RNF149, WDR6, SREBF2, KIF15, CLIC1, HSDL1, ITPRIP, ICMT, EFHC1, ICE1, MPG, SIRT3, IRGQ, PRMT5, FMOD, GUCY1B1, COXFA4L2, DAPK1, LSM7, NFKBIA, DDX47, GTF2H3, HINT1, DAG1, ITGB3BP, NUP85, DPP7, MAPKBP1, EEF1A1, SCAMP1, DGCR2, FAM169A, KCNJ15, S100A9, IMP3, NCBP1, CTSD, KLF11, CHMP4B, SGK3, DEK, ZFYVE27, MON2, EIF4B, QTRT2, DOCK4, FASTK, ZNF410, CDK1, HEXIM1, CENPK, KHK, MICU2, MYO9A, GTF2E1, DEAF1, RECQL5, TCERG1, H2AC6, DET1, VSNL1, UQCRC1, PSMD11, ITGAL, KDM4A, EMG1, RNF126, PEX13, HLA-DMA
Column: srep17386-s2.xls-S3-Unnamed_19
Caption: Supplementary Tables

Genes (116): CDIPT, MMP10, PDLIM7, MAML2, EZH2, EIF4E, MAP3K14, PNP, STK40, DICER1, CHD1L, UQCRC2, HOMER1, CNOT1, EFNA1, SACM1L, TSPAN12, DNAJB9, KIFAP3, FBXL18, COX5B, NRARP, MARCHF8, TIPE1, LASP1, MKNK1, THAP8, DTL, SECISBP2, SLC25A10, STAT5A, KCTD5, UBP1, YARS2, ZC3H10, RWDD3, ESF1, DUT, GNPAT, DIP2A, MAST4, MTMR14, MED8, GALNT14, MYBL2, CX3CL1, NR2F1, STXBP6, NGEF, RMDN3, STAT5B, S100A13, DCAF8, DLGAP4, NFKBIB, CLASP1, PTPRN2, SKA3, DEDD2, GTSE1, NOSIP, CYCS, LAT2, MRPL18, ZNF638, SORT1, PLCB4, PPP3CB, COG2, NOTCH3, NR3C2, RNF130, HLA-DOA, GYPC, F5, LNX2, HSPH1, NELFA, LAMB3, GTF2H4, ZMPSTE24, FTO, NECAP2, NUP98, SNX27, ZNF502, C6orf47, EPS8L3, RAP2A, NACC1, DOCK8, IRAG2, THAP5, INTS12, OLFM1, CENPM, IGFBP6, FHL1, PML, ISOC2, USP53, ITPKA, NEU1, LSM7, HSF1, ENO1, FANCI, OLFML3, DMWD, MRPL14, DDIT4, KRABD3, NRAS, KLF5, MNDA, JPT1
Column: srep17386-s2.xls-S3-Unnamed_20
Caption: Supplementary Tables

Genes (109): CHEK2, DNAJB2, NUMB, TOGARAM1, GCN1, STK17B, TLK2, TSFM, HNRNPC, ERH, KLF7, MRPL20, EIF4G1, HIC1, EFNA4, ITGA8, ECE1, NUB1, FXR2, NCAPG, TRIM35, FBXO38, KAT2B, KMT2A, CNTNAP2, SPIN1, SOX4, FBL, MLLT10, FAM91A1, CENPN, MPP1, NBR1, HSP90AA1, CMIP, HAUS2, RUSC1, LUC7L3, DOK7, OLFM1, PDCD4, NUP58, COG4, MMRN1, EAPP, HLA-DPB1, H2BC9, SEC13, NOL8, NINJ1, MYL6, LENG1, HMGXB4, DNM1L, DNAJC14, ZFP36L2, LIN7C, PDPN, CKB, PALLD, LZIC, SIPA1L3, EXOC3, PPP2CA, PTPRK, SYT1, IRF3, HSPA4, TRAPPC14, DMBT1, MFGE8, RRP1B, GP1BA, DSP, DHFR, TIMM44, BLTP3A, PTK6, SPAG16, FOXF2, RNF139, OSMR, PLCG2, MUC1, LTBP2, ICMT, CRYZ, PCOLCE, PPM1A, ZNF598, NFKBIE, NDUFA13, TDRD7, URGCP, CYB561D2, TNFAIP1, INTS6L, PAM, LCK, DCTPP1, PAK1IP1, MRPL28, VPS13D, FOXP2, MARK4, LAMC2, GALNT10, LSM14B, IPO11
Column: srep17386-s2.xls-S3-Unnamed_21
Caption: Supplementary Tables

Genes (105): MS4A1, EPB41L5, MTUS1, ZMYND8, LRRC1, CSNK1E, GNAI3, COL2A1, NIPSNAP1, EI24, CLDN2, PRORP, CYBA, PCSK5, DAD1, HNRNPA0, HSPA14, MGAT1, PPARGC1B, IL4R, HOXB2, PRKAR1B, OCLN, MXD4, MRPL21, HLA-DQB1, TGFBI, FARSB, MSI2, MBIP, PLCG1, NXT1, PGC, NACA, LPXN, TFF3, TYK2, MLPH, EGR2, IRF2BP2, SAE1, CSTF1, NKIRAS2, MLLT3, DNM2, MFHAS1, DOK1, SPTAN1, MRPL37, PCSK9, NMU, EPHA3, PPARG, CAB39, SLC18A2, GMDS, JKAMP, PER3, FARSA, ENSA, TPM3, EIF4G2, WDR11, PUSL1, PIKFYVE, EXOSC2, NF2, HAUS5, ONECUT2, S100P, TM9SF1, PIGG, EFNA5, GALT, HDAC7, LTV1, ZFPL1, OSTF1, GABPA, DYNC1I2, DSN1, MSLN, MEPCE, MACC1, RNF14, LMTK2, XBP1, TMSB10, CRTC2, FBXO5, VPS37C, UGGT1, SCGB3A1, PLXDC1, LRATD2, GEMIN4, MCRIP2, LEMD3, TJP2, DHRS1, FLOT1, E2F2, TAOK2, ITGB1, PLOD2
Column: srep17386-s2.xls-S3-Unnamed_22
Caption: Supplementary Tables

Genes (103): MLF2, PLOD1, PLEK, PRICKLE2, LTBP2, TXLNA, HNRNPD, PLCD3, MRPL39, NAPG, SCGB3A1, ZNF687, TNFAIP1, CUX1, GLYCTK, UQCRH, MSX2, KIRREL1, PLD1, DSTYK, LYPD6B, GALM, FZR1, FASN, FADD, ZNF598, DCLRE1B, EIF2AK3, PROCR, KHSRP, CACNA1S, PPL, EFNA5, NFYA, EDEM2, PDE3B, NFATC2, PTGDS, ISG20L2, H2BC5, GGT7, VCAN, FOXA3, PRRX1, MYL6B, NOLC1, DBP, CREB3L4, MACC1, OBSL1, EIF4H, VPS26B, ERBIN, SRPRB, MYH10, RANBP2, ESRRG, HLA-DRA, DYNLL1, NHP2, MED28, KLK5, DAGLB, EGLN3, GABPB2, LGALS9, PYGL, PDCD10, ZBTB17, MIPEP, RASA3, MRPL24, PIWIL4, OXSR1, GREM1, ZBTB43, FBXO9, GORAB, SLC7A6, FOXO3, LMO2, MTF2, DKK1, NCF2, SRRT, PPP1R3B, E2F7, THRAP3, TP53RK, MTCH2, PIP5K1C, JADE3, FGL1, RASAL3, PDCD6IP, COQ9, MYCN, ELL2, EIF2B4, RNF166, LRCH4, UBE2B, MRPL43
Column: srep17386-s2.xls-S3-Unnamed_23
Caption: Supplementary Tables

Genes (99): FEM1B, MAPKAPK3, TAMALIN, OIP5, ELF1, LOXL1, PTAFR, TACO1, NFS1, PPP2R5B, OSBPL11, FTH1, GPX2, DDX21, RAB3D, DAPK3, PSAP, RAB2B, EXOC1, SOX15, LDHB, PANX1, TSPYL4, PDS5A, NEDD8, CCDC97, MRPL27, FOXC1, GSTK1, NTHL1, IL12RB1, MAP3K7, FZD5, EIF2S2, PTPRG, MT2A, PLCD1, GOLGA3, RNF167, MPND, PLXDC2, NFATC3, TSPAN12, PFKM, EGLN1, MMAA, PLEC, EID1, SEC31A, RARS1, CCN4, DNAL4, HIVEP2, MRPL4, NOC3L, RPN2, UPF2, RRAGC, SDF4, CTSS, DYNLRB1, PTMS, GSN, RRP12, EFTUD2, VPS29, DYNLT1, MARCHF7, PLEKHG2, PUM3, HCFC2, MYOF, LZTR1, EPAS1, CX3CL1, JKAMP, MAL2, HIBADH, ELMO1, FBXW11, FTL, FNIP1, RAP1A, MYO9A, EIF5, PLA1A, UCHL5, ZNF747, DLG3, GATAD2A, TFB2M, PRMT6, PGK1, PTGER1, ZNF644, PLEKHJ1, SASH3, PIK3AP1, MCCC1
Column: srep17386-s2.xls-S3-Unnamed_24
Caption: Supplementary Tables

Genes (93): MED27, FUNDC2, NCOA5, PMEPA1, PAX5, HSPB6, SERPINE1, HMGXB4, EIF3B, MLH3, EIF2S1, MAP3K13, P4HB, FBXO32, LUZP1, ENTPD1, DCAF15, HOXC4, EXOC2, HEATR1, KLF3, MBTPS2, SNUPN, FOXK1, SLC1A1, PTPN22, IQGAP3, TARDBP, RAPGEF2, ECHS1, REL, PRPF3, RASSF7, EPHB3, PDK1, SPDEF, EXOC4, SNX6, MBNL1, RIGI, FIBP, GNPTG, DYNC1LI2, PDXDC1, MEF2A, EPHX2, SERPINB5, FRAT2, PCDH9, PODXL, ELMOD2, NOL12, GAPDH, VAMP2, MRPL32, NCKIPSD, USP14, TK1, UBE2M, RAB35, FOXO3, GUSB, RNF185, MTRF1, PRPF31, NCBP2, VPS35, QPRT, PDGFRB, GATAD1, RGS1, PBX2, LIMS1, EIF6, DDX5, MET, JUP, OSBPL8, DYNLL2, RAMP1, MRPL40, RASA4, DNER, CCNL2, PMVK, RPRM, RASIP1, RANBP10, TMEM120A, KLHL18, PGS1, RIN1, POC1B
Column: srep17386-s2.xls-S3-Unnamed_25
Caption: Supplementary Tables

Genes (91): LAGE3, PTPRC, SRP19, POLE3, F2RL1, ADGRL1, KHDC4, PSMD1, SST, TIMCC, MRTO4, MACROH2A2, SASH3, PPP2CB, POLR2B, KLRK1, EZH1, TBCB, MN1, PDHA1, RUSC1, NDUFA10, MYCBP, GET4, TUBB, DHX38, IGSF9, HSPA1A, PIGX, NAE1, RASSF1, SUMF2, FRAT1, NKTR, DNALI1, RELB, NOP53, NDRG2, EML3, ENOPH1, ING1, FOXK2, SNAI2, MRPS2, RNPEP, ERCC4, PILRA, SEPTIN11, MRPS22, NUDCD1, PPIA, FAM110A, EVL, RAI14, FNTA, NDUFS6, ECD, PNN, DPF1, RHEB, HDAC4, ERBB3, UBTF, MZT2B, PJA2, MMP1, PLCG2, TRIP4, SP140, RNF19A, PDLIM2, CD80, NPLOC4, ZMPSTE24, DNAAF5, NISCH, GALE, RBM47, MTMR11, GOPC, TAF3, PRPF31, EPB41L1, CNOT9, ZFPM1, MRPL46, RUNX3, KIF14, EIF3M, RAC1, DHX9
Column: srep17386-s2.xls-S3-Unnamed_26
Caption: Supplementary Tables

Genes (89): MRPL47, STMN1, NSUN4, RPH3AL, NPNT, PLD3, DNMT3B, GTF2H1, PRPF4, EXO1, PPIC, KIF20A, PDCD6IP, ZMYM4, MAD2L2, TSLIG3A, ERAP1, TGFB1, MRPS23, PI3, RNF220, TANK, PRDX1, S1PR1, EDAR, FBLIM1, DPF2, EPB41, IRF9, HEATR3, FBXW7, STK10, SCGB3A1, STRN3, FDX1, POU2AF1, RBCK1, HSPB6, HDAC1, GALNT5, NFAT5, EFEMP1, PDZK1IP1, ITGB8, CD82, MRPS33, TBC1D8, LRWD1, DSCC1, SMIM11, PTMA, PTPRJ, ORAI2, RBM19, MTTP, RACK1, MYO5C, NUCLEOLIN, THOC1, GFM2, MYH14, LRRC41, PLXND1, FEM1C, PRKAR1A, GSTM4, PPP1R1B, TBK1, EXT2, SCAMP3, NOB1, FUCA1, LGALS8, NOL3, POLR3A, RHOJ, PPP2R5A, ETV5, GABARAP, PTPN1, TRIP6, WDR41, TNPO1, PORCN, IDUA, RHOA, SAMSN1, NPRL3, UBE2M
Column: srep17386-s2.xls-S3-Unnamed_27
Caption: Supplementary Tables

Paper: PMC4671005 (part 1 of 8)
